Paper: PMC8169999
Source: Rummagene, which extracts columns of genes from supplementary tables. Genes are given as human symbols even where the study used another organism, and not in the table's order.

Column: Table_2.xlsx-Sheet1-Unnamed_1
Caption: the A549 XBP1-OE cells and 39 genes only in the A549 XBP1-NC cells ( **Supplementary Table 2**)  Click here for additional data file
Genes (116): STRN4, ECPAS, SSR1, ILKAP, PRKDC, GNS, FAM3C, CCDC47, XRCC1, TMEM165, ABRACL, HDDC3, VTN, WDR77, DNAJB11, HMGN5, ARMCX3, ADI1, SPART, TOP1, CSNK1A1, PELP1, SURF4, CRELD2, COASY, UBAP2, MRPS9, CNPY2, UBE2S, EDC4, MANF, UFC1, NFKB1, PSPH, USP47, ERLIN1, SHC1, RAD50, ADSL, GOLGB1, COX17, UAP1, PITRM1, BPNT2, UFM1, GMPPB, ARFGAP1, NDUFAB1, CCDC25, NUBP1, MCFD2, SRPRB, IGFBP3, TM9SF3, SCLY, SRSF11, FKBP2, VTA1, PTRH2, LAMA5, YAF2, UACA, BACC1, PON2, MGAT2, SSR3, AFP, TBL2, HIBCH, NAXE, ADA, ABHD12B, EPN3, NUP88, AP1M1, SEC24D, XPNPEP1, RIPOR1, VAPB, PYCR1, DNAJC3, LMAN2, ATL3, PDIA5, COPS2, ETHE1, GLRX, SPCS3, PPP1R14A, CHCHD3, RHOG, DPP3, NUDCD2, ARL6IP5, COPZ1, SCFD1, HACD3, NAE1, MACF1, SEC11A, EPB41L1, SDF4, ERGIC1, RRP1B, SMARCD2, KIF11, FKBP11, CRTAP, MYDGF, EPHA2, SPCS2, SF3B6, TOMM34, PUS7, IPO9, TMED5

Column: Table_1.xlsx-Sheet1-Unnamed_1
Caption: result showed 917 differentially expressed genes (including 875 upregulated genes and 42 downregulated genes)( **Supplementary Table 1**)  Click here for additional data file
Genes (294): RPL24, HNRNPR, ANXA6, ARF4, C1QBP, SGTA, PYGL, SNX2, GRHPR, CSNK2A1, ACADVL, PRDX5, CBR1, SHTN1, P4HB, FABP5, BOP1, HSPE1, COPS8, DYNC1I2, B2M, DCTN2, RRBP1, EIF2AK2, PTGR1, PSMA5, NSF, PPIB, IPO4, BASP1, TXNDC9, HSP90B1, WARS1, UBE2N, COPA, CBR3, COPE, EEF1A2, PMM2, EIF3M, ALDH2, NUDT5, CDV3, CTNNA1, PSAT1, SERPINB1, TRIM16, LYPLA1, CRKL, TIPRL, ATOX1, H2BC26, TMED7-TICAM2, CPSF6, SEC31A, EEF2, SND1, CNBP, PSMB1, CAV1, NASP, RPS11, PAFAH1B2, PSMB4, CTSB, RPS24, NOP58, PDHA1, ECHS1, CALU, PDIA4, RPS10, PYGB, COPB2, ARHGAP1, SF3B1, SRXN1, SMARCC1, SH3KBP1, GALK1, UBE2I, LMAN1, EIF4A3, MAP4, EIF4A1, SEC13, EIF3A, RPS27A, PRMT1, HNRNPA0, HMGCS1, AP3D1, RRS1, ALDH1B1, ACAT1, RPL23, APEX1, PDAP1, S100A10, CYCS, CORO1B, HSPD1, PXN, EGFR, BLVRA, HARS1, UBE2L3, TXLNA, PRDX4, CTPS1, SNX3, SEC24C, ASPH, TPD52L2, C11orf58, PPP1R14B, SF3B2, AK3, HDLBP, ATP5PO, PABPC4, STAT3, HUWE1, SLIRP, COPB1, DBI, RPS5, KRT9, SEC23A, BAG3, PGRMC2, DPYSL2, RPL9, USP7, HSPE1-MOB4, PLOD2, COPG1, CLINT1, RPL29, NAA10, RPL11, IQGAP1, SUB1, CDA, ATXN2L, SSBP1, KRT1, TFRC, ABCE1, ACTBL2, UCHL5, NANS, ASNS, SEC23B, MAP2K1, ARL1, GOT1, COX6B1, ETFA, RPL7A, ARCN1, TXNDC5, POLR2E, PRPF19, FEN1, UBQLN2, GLRX3, RPL27A, ADH5, LACTB2, LUC7L2, CSNK2B, LARS1, SOD2, PNP, NIP7, HTATIP2, ADK, OSBP, BOLA2, IDE, GANAB, HSPA5, DTD1, PCBP2, AGR2, PFKM, EIF2S2, SRRM1, DYNC1LI1, CDK1, EEF1B2, SRI, EIF1, RPL31, SFPQ, PDCD5, SRP9, DNAJC7, PPP1R7, VDAC1, GOT2, RAD23B, PDCD6, PLAA, PRKCSH, GFPT1, EEF1A1, PYGM, PPM1G, DAZAP1, PSMD9, CSRP1, GNAS, NAMPT, TMED9, EIF4G2, ANXA7, NUTF2, RANBP2, DDX6, GNAI1, TPD52, ACAT2, NUCKS1, SERBP1, RPL23A, PRDX6, MAP2K2, SEC23IP, ATP5PF, RPL35A, SKP1, PSMD5, HBA2, RPS18, GORASP2, SPAG9, CANX, SRP72, MGST1, TGFBI, CDC42, ANXA8L1, RAC1, SQSTM1, S100A4, FKBP1A, CLUH, ANXA5, DDX21, ATP2A2, RPS7, RPS17, ABR, BCCIP, RSL1D1, MDH2, RAB10, RPL4, SF3A2, UBQLN4, DUSP3, TMED2, CTSD, LGALS1, PDIA6, TSLIG3A, API5, IPO5, EIF3H, PDLIM1, PDIA3, MTREX, HSD17B4, SF3A3, RBM3, PPID, USO1, EPRS1, UBQLN1, ALDH1A3, CALR, PSMD10, UPF1, SUPT5H, MAT2B, ARF6, RPL38, SLC25A3, ENAH, PICALM, RCN1, RPL35
